Paper: PMC12093060
Source: Rummagene, which extracts columns of genes from supplementary tables. Genes are given as human symbols even where the study used another organism, and not in the table's order.

Column: v1.xml-Table_3-Gene_Name
Genes (5): CRB2, WNK1, PKD1, UMOD, LMX1B
